Source: Rummagene, which extracts columns of genes from supplementary tables. Genes are given as human symbols even where the study used another organism, and not in the table's order.

Genes (5): POLR3G, MIEN1, CD82, CKLF, POLR3F
Column: sensors-17-01233.nxml--PRN
Caption: including two IGSOs (C31, C32) and three MEOs (C33, C34, C35), have completed deployment (**Table 1**)  The status of the experimental BDS-3 satellites (February 2016)C31C32C33C34C35

Paper: PMC5492857
